Paper: PMC10874422
Source: Rummagene, which extracts columns of genes from supplementary tables. Genes are given as human symbols even where the study used another organism, and not in the table's order.

Column: 41598_2024_54157_MOESM1_ESM.docx-2-Catalyst
Genes (8): C6, C2, C9, C7, C5, C3, C4A, C12orf57

Column: 41598_2024_54157_MOESM1_ESM.docx-5-Catalyst
Genes (11): PLAC8, C6, C7, C3, SUPT20H, C4A, C2, C9, C5, BBS9, C12orf57
